Gene lists read by software from the paper's tables and supplementary files (Rummagene). Names were converted to human gene symbols, whatever the organism studied; row order is not kept.

Genes (7): ACTB HSPA5 HSP90B1 ATF3 DDIT3 PMAIP1 PPP1R15A
Column: 41419_2019_2147_MOESM8_ESM.docx-2-Gene_symbol
Caption: Invitrogen for overnight. The primary antibodies used in this study are listed in Table **1s**  Supplementary Tables

Paper: PMC6885520
